Source: Rummagene, which extracts columns of genes from supplementary tables. Genes are given as human symbols even where the study used another organism, and not in the table's order.

Genes (6): TRAF6, IL6, GAPDH, TLR4, IL18, TNFSF15
Column: gmb-32-3-507.nxml--mRNA_target
Caption: PCR Master Mix (Applied Biosystems, Foster, CA), 0.3 μM of each specific oligonucleotide primer (**Table 2**)  List of primers for quantitative real-time RT-PCR analysisβ -actinGAPDHNF-kB 1IL-1βIL-6IL-18TL1ATLR-4TLR-15TRAF6MyD88

Paper: PMC3036038
